Gene lists read by software from the paper's tables and supplementary files (Rummagene). Names were converted to human gene symbols, whatever the organism studied; row order is not kept.

Genes (14): PRKN, PINK1, CACNA1C, SCN2A, UBE3A, MECP2, FMR1, CHD8, CLOCK, TAOK1, SHANK3, DEAF1, NRXN1, TRPC6
Column: v1.xml-Table_1-Human_Gene

Genes (9): UBE3A, SHANK3, CHD8, TRPC6, CACNA1C, TAOK1, CLOCK, PINK1, DEAF1
Column: v1.xml-Table_1-Encoded_Protein

Paper: PMC13607734
